Paper: PMC7294994
Gene lists read by software from the paper's tables and supplementary files (Rummagene). Names were converted to human gene symbols, whatever the organism studied; row order is not kept.

Column: NIHMS1582596-supplement-1582596_Supp_Tab1-5.xlsx-Table_S2_Composite_mutations-Symbol
Caption: guide treatment decisions for advanced and metastatic disease (Fig. 1a, Extended Data Fig. 1a, **Supplementary Table 1**)  Supplementary Table 1: The cancer types in the study cohort.Supplementary Table 2: Composite mutations identified here.Supplementary Table 3: Genes significantly enriched for composite mutations.Supplementary Table 4: Mutant residues significantly enriched for composite mutations.Supplementary Table 5: Primer and cDNA sequences for wildtype and mutant TP53
Genes (358): ABL1, ABRAXAS1, ACVR1, AGO2, AKT1, AKT2, AKT3, ALK, ALOX12B, AMER1, ANKRD11, APC, AR, ARAF, ARID1A, ARID1B, ARID2, ARID5B, ASXL1, ASXL2, ATM, ATR, ATRX, AURKA, AXIN1, AXIN2, AXL, B2M, BAP1, BBC3, BCL2, BCL6, BCOR, BIRC3, BLM, BMPR1A, BRAF, BRCA1, BRCA2, BRD4, BRIP1, BTK, CALR, CARD11, CARM1, CASP8, CBFB, CBL, CCND1, CCND2, CCNE1, CD274, CD79A, CDC73, CDH1, CDK12, CDK8, CDKN1A, CDKN1B, CDKN2A, CEBPA, CHEK2, CIC, CREBBP, CRLF2, CSDE1, CSF1R, CSF3R, CTCF, CTNNB1, CUL3, CYSLTR2, DAXX, DDR2, DICER1, DIS3, DNAJB1, DNMT1, DNMT3A, DNMT3B, DOT1L, DROSHA, DUSP4, EGFR, EIF1AX, EIF4E, ELF3, EP300, EPCAM, EPHA3, EPHA5, EPHA7, EPHB1, ERBB2, ERBB3, ERBB4, ERCC2, ERCC4, ERCC5, ERG, ERRFI1, ESR1, ETV1, ETV6, EZH2, FANCA, FAT1, FBXW7, FGF19, FGF4, FGFR1, FGFR2, FGFR3, FGFR4, FH, FLCN, FLT1, FLT3, FLT4, FOXA1, FOXO1, FOXP1, FUBP1, GATA1, GATA3, GLI1, GNA11, GNAQ, GNAS, GPS2, GRIN2A, H1-2, H3-5, H3C10, H3C11, H3C12, H3C2, HGF, HLA-A, HLA-B, HNF1A, HOXB13, HRAS, ICOSLG, IDH1, IDH2, IGF1R, IGF2, IKZF1, IL7R, INHA, INHBA, INPP4A, INPP4B, INPPL1, INSR, IRF4, IRS1, IRS2, JAK1, JAK2, JAK3, JUN, KDM5A, KDM5C, KDM6A, KDR, KEAP1, KIT, KLF4, KMT2A, KMT2B, KMT2C, KMT2D, KNSTRN, KRAS, LATS1, LATS2, MALT1, MAP2K1, MAP2K2, MAP2K4, MAP3K1, MAP3K13, MAPK1, MAPKAP1, MAX, MCL1, MDC1, MDM2, MDM4, MED12, MEF2B, MEN1, MET, MGA, MLH1, MPL, MRE11, MSH2, MSH3, MSH6, MSI2, MST1R, MTOR, MYC, MYCN, MYOD1, NBN, NCOR1, NEGR1, NF1, NF2, NFE2L2, NFKBIA, NKX2-1, NOTCH1, NOTCH2, NOTCH3, NOTCH4, NPM1, NRAS, NSD1, NSD2, NSD3, NTHL1, NTRK1, NTRK2, NTRK3, NUP93, PAK1, PAK5, PALB2, PARP1, PBRM1, PDCD1, PDCD1LG2, PDGFRA, PDGFRB, PGR, PIK3C2G, PIK3CA, PIK3CB, PIK3CD, PIK3CG, PIK3R1, PIK3R2, PIK3R3, PLCG2, PLK2, PMS1, POLD1, POLE, PPARG, PPM1D, PPP2R1A, PPP4R2, PPP6C, PRDM1, PRDM14, PREX2, PRKAR1A, PRKCI, PRKD1, PRKN, PTCH1, PTEN, PTPN11, PTPRD, PTPRS, PTPRT, RAC1, RAD21, RAD50, RAD51C, RAD54L, RARA, RASA1, RB1, RBM10, RECQL4, REL, RET, RHEB, RHOA, RICTOR, RIT1, RNF43, ROS1, RPS6KA4, RPS6KB2, RPTOR, RRAS2, RTEL1, RUNX1, RXRA, SDHA, SESN1, SESN2, SETD2, SF3B1, SH2B3, SHOC2, SLX4, SMAD2, SMAD3, SMAD4, SMARCA4, SMARCB1, SMARCD1, SMO, SOCS1, SOS1, SOX17, SOX9, SPEN, SPOP, SRC, SRSF2, STAG2, STAT3, STAT5B, STK11, SUZ12, SYK, TAP2, TBX3, TCF3, TCF7L2, TEK, TENT5C, TERT, TET1, TET2, TGFBR1, TGFBR2, TMPRSS2, TNFAIP3, TOP1, TP53, TP53BP1, TP63, TRAF2, TRAF7, TSC1, TSC2, TSHR, U2AF1, UPF1, VHL, VTCN1, WT1, WWTR1, XIAP, XPO1, YAP1, YES1, ZFHX3

Column: NIHMS1582596-supplement-1582596_Supp_Tab1-5.xlsx-Table_S3_Gene_enrichment-Gene
Genes (34): APC, ARID1A, ARID2, B2M, BAP1, CDK12, CDKN1A, CDKN2A, CIC, DICER1, EGFR, EPHA7, ERBB4, FBXW7, FGFR3, FOXA1, HLA-B, INPPL1, MAP3K1, NF1, NKX2-1, NOTCH1, PDGFRA, PIK3CA, PIK3R1, PTEN, PTPRT, RB1, RUNX1, SMAD4, SOX9, TBX3, TP53, TSC2

Column: NIHMS1582596-supplement-1582596_Supp_Tab1-5.xlsx-Table_S4_Residue_enrichment-Gene
Genes (24): APC, ARID1A, BRAF, CIC, DICER1, EGFR, ERBB2, ERBB3, FBXW7, FGFR2, GATA3, KMT2D, KRAS, MAP3K1, MET, NF1, NFE2L2, NOTCH1, PBRM1, PIK3CA, PTEN, RB1, TERT, TP53
